Paper: PMC10889342
Source: Rummagene, which extracts columns of genes from supplementary tables. Genes are given as human symbols even where the study used another organism, and not in the table's order.

Column: ijms-25-02320.nxml-Table_2-Gene_ALS
Genes (12): TBK1 COG3 ERGIC1 C9orf72 KIF5A NEK1 CFAP410 SCFD1 PTPRN2 UNC13A SLC9A8 SOD1

Column: ijms-25-02320.nxml-Table_3-Gene_AD
Genes (75): TSPOAP1 CTSB FERMT2 SLC2A4RG ABI3 ANK3 RASGEF1C DOC2A BLNK SLC24A4 COX7C HLA-DQA1 ACE TREML2 PLEKHA1 TNIP1 GRN TSPAN14 SORT1 SCIMP JAZF1 PRKD3 TREM2 SHARPIN WDR81 APH1B SPPL2A SEC61G MME FOXF1 BCKDK PRDM7 KLF16 IDUA RHOH HS3ST5 NCK2 ABCA7 SPDYE3 CTSH CR1 ADAMTS1 IL34 USP6NL CLNK EPHA1 INPP5D ADAM17 SIGLEC11 SNX1 PTK2B SPI1 PLCG2 MYO15A EED ABCA1 UMAD1 CD2AP RBCK1 LILRB2 ANKH EPDR1 WNT3 CASS4 CLU TPCN1 SORL1 UNC5CL WDR12 APP MAF TMEM106B BIN1 MINDY2 ICA1

Column: ijms-25-02320.nxml-Table_4-Gene_PD
Genes (81): CAB39L DNAH17 CRHR1 FAM47E-STBD1 SCAF11 KCNIP3 CTSB C5orf24 UBTF ELOVL7 KRTCAP2 WNT3 SPTSSB PAM SYT17 RPS6KL1 UBAP2 CRLS1 GPNMB GCH1 FCGR2A ASXL3 NUCKS1 CD19 SETD1A MEX3C TMEM175 SIPA1L2 STK39 FGF20 DLG2 GALC MIPOL1 CYRIB ITGA8 KPNA1 PMVK SNCA FYN IGSF9B ITPKB TRIM40 CAMK2D GBF1 RIMS1 FBRSL1 RETREG3 BAG3 VPS13C HLA-DRB5 SPPL2B KCNS3 SH3GL2 FAM47E TMEM163 SATB1 IP6K2 DYRK1A RAB29 MAP4K4 CHD9 HIP1R RPS12 BRIP1 RNF141 NOD2 LCORL MBNL2 BIN3 RIT2 SCARB2 LRRK2 CHRNB1 CLCN3 GAK FAM171A2 INPP5F BST1 MCCC1 MED12L VAMP4
